Paper: PMC4852094
Gene lists read by software from the paper's tables and supplementary files (Rummagene). Names were converted to human gene symbols, whatever the organism studied; row order is not kept.

Column: hepatmon-16-02-36005.nxml--Degree
Caption: hub genes of these three measures were selected for further analysis (Tables 2 and **3**)  The Top 50 Hub Genes Obtained From Analysis of the HCC NetworkJUNBCL2COL1A2PAPPAVEGFCKCNMA1COL4A1ERBB2SOX9EGR1FMODSOD3PODXLCD34PDGFRBCD44WNT4SPP1IL8COL1A1MOXD1IL6UCHL1FRZBVWFCOL5A1SLCO3A1AGTRAPPID1PTGS2COL6A3COL3A1COL4A2TGFBISMOC2SGCDNAB2BRCA1CBLN1COL15A1MYOFHDCCMIPACTA2PDGFDCCR6DPYSL3FOSBSERPINE2PLAT
Genes (50): VWF UCHL1 JUN MYOF MOXD1 TGFBI SAA1 PODXL HDC PDGFRB SMOC2 PDGFD VEGFC BRCA1 SGCD NAB2 PAPPA COL1A2 KCNMA1 FRZB COL6A3 TMEM200A SPP1 CD3E BCL2 CD34 COL3A1 CXCL8 COL4A1 FOSB CD44 ERBB2 SOX9 SOD3 IL6 FMOD THBS2 PDLIM3 COL1A1 PTGS2 FAP PID1 COL5A1 COL15A1 EGR1 CCR6 CBLN1 WNT4 COL4A2 SLCO3A1

Column: hepatmon-16-02-36005.nxml--Closeness
Genes (50): MYOF COL3A1 COL15A1 UCHL1 COL1A1 PTGS2 VEGFC SLCO3A1 CD44 FOSB PLAT COL4A1 ERBB2 CMIP SERPINE2 PODXL CXCL8 TGFBI SPP1 IL6 FRZB HDC VWF MOXD1 PDGFRB WNT4 COL1A2 BCL2 CBLN1 EGR1 KCNMA1 COL6A3 ACTA2 JUN COL4A2 COL5A1 SOD3 SMOC2 CCR6 PAPPA PID1 DPYSL3 BRCA1 NAB2 CD34 SGCD AGTRAP FMOD PDGFD SOX9
